Paper: PMC9276430
Gene lists read by software from the paper's tables and supplementary files (Rummagene). Names were converted to human gene symbols, whatever the organism studied; row order is not kept.

Column: medi-101-e29367.nxml--Grade
Caption: visit. We used the classical clinical component of the CEAP classification, depicted in Table **3**  Clinical component of the CEAP classificationC0C1C2C3C4C5C6
Genes (5): C2, C3, C4A, C5, C6
